Gene lists read by software from the paper's tables and supplementary files (Rummagene). Names were converted to human gene symbols, whatever the organism studied; row order is not kept.

Genes (612): A1BG ABHD17B ABLIM2 ABTB2 ACAP1 ACER3 ACOT12 ACTMAP ACVR2A ADAMTS1 ADCY2 ADCY7 ADGRL3 ADH5 ADM AEBP1 AFF3 AFG1L AHI1 AHRR AK4 AK5 ALDH9A1 ALDOA ALDOC AMT ANG ANKRD27 ANXA1 AP1S3 AP3B2 APP ARAF AREL1 ARHGAP10 ARHGAP39 ARK2C ARL3 ARL8B ARMCX6 ARRB1 ASCL1 ASMTL ASNS ATAD5 ATAT1 ATF1 ATG10 ATP6V1E2 ATP8B2 BACE2 BAIAP3 BBIP1 BCAT2 BCR BEND4 BEND7 BIVM BNIP3 BNIP3L BRWD1 BSN BTG1 BTG3 C16orf86 C1QTNF3 C1S C1orf53 C5orf15 CA9 CADM1 CADM2 CAMLG CAP1 CARS1 CBR1 CBR3 CBS CBX5 CCM2 CCN2 CCNB1IP1 CCNI CCNY CCT8 CD9 CDC26 CDIN1 CDKN2AIP CDKN3 CDON CEBPB CEP250 CEP63 CFAP298 CFAP96 CHAC1 CHN1 CHRM3 CHST11 CLCN3 CLDN12 CLEC16A CLSTN2 CMPK2 CNPPD1 CNTN5 COL6A1 COL6A2 COLQ COMMD1 COX7B COXFA4L2 CPE CRABP2 CREB5 CREM CRIP2 CRYAB CSMD1 CSPP1 CSRP2 CSTB CTNNA2 CUX1 CXCL16 CYYR1 DAB1 DAG1 DCAF16 DCAKD DCDC1 DELE1 DHFR DHX35 DIO2 DIP2A DNAJB12 DNAJC28 DONSON DOP1B DPF2 DPH5 DPYD DSTN DTD2 DYRK1B ECRG4 EGLN3 ELMO1 ENO1 ENOPH1 EPB41 ERBB3 ERCC4 ERVK3-1 ETFRF1 ETHE1 ETS2 EXD2 FAHD2B FAM110C FAM120C FAM13C FAM162A FAM8A1 FANCL FBXO10 FBXW10B FBXW11 FCHSD2 FDXR FGF12 FRMD4B GABPA GALNS GALNT18 GARIN1A GARS1 GART GAS2L3 GATAD2A GDAP1 GDE1 GGCT GK GLRX GLYR1 GOLGA8A GPD2 GPI GPM6B GPR155 GRIA3 GRIK5 GRK3 GRK4 GRM3 GRWD1 HACD3 HAPSTR2 HAUS4 HBP1 HDAC8 HDAC9 HDDC3 HERC5 HEY1 HILPDA HIRIP3 HK2 HLF HMGN1 HMGXB4 HSDL2 HSF2BP HSPA13 HSPA1B HYDIN ID1 ID2 IFI27 IFNAR1 IFNGR2 IFRD1 IGFBP2 IGFBP5 IL10RB IL13RA2 ING2 INSIG2 IRAK3 ISG15 ITGB3BP ITSN1 JAM2 JMJD8 KAT2A KCNAB2 KCNB2 KCNE4 KCNH8 KCNMB2 KCNN3 KCNQ5 KCTD2 KIZ KMT2E LACTB2 LBH LDHA LEMD1 LETMD1 LHPP LIMD2 LINGO1 LMO4 LNPEP LOC112694756 LRATD2 LRGUK LRP10 LRP6 LRRC17 LRRIQ1 LRRTM3 LSS LYPD3 LYRM1 MAMDC2 MAOB MAP1LC3B2 MAP3K20 MAP4K1 MAPDA MAPK10 MAPK4 MARCHF2 MATN1 MAX MCEE MCF2 MCM3AP MCU MED20 MED24 MED29 METTL5 MFNG MICAL3 MIF MIS18A MIX23 MKRN1 MLYCD MMUT MOB3A MORC3 MPP1 MRPL39 MRPS6 MRPS7 MTHFD2 MTMR6 MVB12A MYADM MYC MYLIP MYO10 MYO15A MYRIP NAAA NAALAD2 NAMPT NAP1L3 NCOA4 NDFIP1 NDRG1 NDUFA2 NDUFAF5 NDUFV3 NEU1 NKAIN4 NLN NMB NPC2 NPTX2 NRG1 NRG3 NSD1 NSUN7 NTRK2 NUPR1 NXPH4 OAS1 ORC4 OXLD1 OXR1 P4HA1 PAICS PAIP2B PARD3B PARVB PAXBP1 PCDHB14 PCGF5 PCNT PCSK6 PDCD4 PDE4B PDE9A PDK1 PDXK PFKP PGAM1 PGK1 PGM1 PHEX PIAS1 PID1 PIGM PIK3R1 PIK3R3 PLCD1 PLEKHG1 PLEKHH2 PLEKHM3 PLOD1 PLOD2 PLP2 PLPP7 PLXDC2 PLXNA2 PMAIP1 PMM1 PNISR PNMA1 PNPT1 POLR2H POLR2J3 POLR2M POLR3B POU6F2 PPM1E PPP2R2A PRDM10 PRDM15 PRKCZ PRKD2 PRLR PRMT2 PRORP PROS1 PRPH PRRT1 PRSS35 PSD2 PSMB4 PSMB9 PSMG1 PTPRT PTTG1IP PXMP4 RAB11FIP5 RAB14 RAB15 RAB23 RAB39B RAB4A RAB7A RACK1 RAD18 RAD51C RAD51D RANBP3L RAPGEFL1 RBM11 RBM3 RBMS2 RBPJ RCAN1 RELCH RELL1 RETSAT REXO2 RFC4 RFLNA RGS14 RGS16 RGS2 RGS6 RHOA RMND5A RNASE4 RNF113A RNF114 RNF2 RNF24 RNGTT RNMT RNPEP RPAIN RPF2 RPL22L1 RPL39L RPN1 RPSA2 RRN3 RRP1B RTCA S100A10 S1PR3 SARDH SAT1 SAV1 SCAF4 SCARB1 SDK1 SEC61G SEMA3C SEMA3F SEMA6A SERINC1 SERINC2 SERPINI1 SERTAD1 SETBP1 SETD4 SGCG SGK1 SGPL1 SH3BGR SH3GL3 SHMT2 SHROOM3 SIGIRR SIK1 SIK3 SKIC8 SLC15A2 SLC16A3 SLC16A4 SLC25A3 SLC25A36 SLC25A53 SLC2A1 SLC2A3 SLC35G1 SLC9A6 SMAD1 SMARCAD1 SMIM11 SNCAIP SNX1 SNX29 SOD1 SORBS2 SOX5 SP100 SPATA6 SPATS2L SPINT2 SPOCK1 SPP1 SRSF11 SRSF8 SSH2 SSPN SST ST6GAL1 STAC2 STARD4 STC1 STC2 STEEP1 STK38L SUMO3 SVOP SYNJ2BP SYT17 TAF3 TAOK3 TAS2R20 TBC1D23 TBC1D31 TCF12 TCP10L TENM2 TENM3 TENM4 TF TFCP2 TIMM9 TIMP3 TKT TLCD5 TMEFF2 TMEM116 TMEM117 TMEM132A TMEM150C TMEM165 TMEM18 TMEM243 TMEM256 TMEM45A TMEM50B TMEM69 TMLHE TMX3 TMX4 TNFAIP8 TNIK TNKS TPD52 TRAIP TRAK1 TRIB3 TRIL TRIM41 TRMT10A TSN TSNAXIP1 TSPAN11 TST TTC3 TUBA4A TULP3 U2AF1 UACA UBE2G2 UBL4A UFL1 UGP2 UNC5B UPK3BL2 UPP2 URB1 USP16 USP42 USP45 USP53 USP6NL VAT1L VEGFA VEPH1 VKORC1 VPS26C VPS41 VPS8 WASL WDR54 WWP1 XYLT1 YBEY YBX3 ZC3H6 ZCCHC18 ZDHHC21 ZFP3 ZMYM4 ZNF266 ZNF385D ZNF546 ZNF583 ZNF596 ZNF660 ZNF81 ZNF814 ZNG1C ZNG1F ZYX
Column: media-1.xlsx-TableS2_DEGs_per_cell_type-Differentially_expressed_genes_between_TS21_and_CTRL_in_each_cell_type_identified_using_the_DEseq2_workflow

Genes (272): ABCD4 AGPAT1 AKAP7 ALDH9A1 ALDOA ANXA1 APLP2 APP ASNS ATCAY ATG3 ATP1B2 ATP5PF B4GALNT1 BBS1 BCAP29 BLOC1S1 BNIP3 BNIP3L BSG BST2 BTG3 C19orf25 CA9 CAPZA1 CARD19 CASP1 CASP6 CBS CCDC25 CCNB1IP1 CCT8 CD9 CDC45 CDH2 CDKN3 CENPE CENPM CENPU CEP295 CEP55 CFAP298 CHCHD7 CHFR CHPT1 CHST11 CNPY3 CNTFR COA1 COPS6 COQ10B CPA6 CRKL CRYZL1 CSRP2 CSTB CXXC1 CYP51A1 DBNL DCAF6 DCPS DERA DHX15 DKK3 DNAJB9 DPH7 DPYSL5 DUSP1 DUSP6 DUT DYRK1A EEF1G EIF2S3 ENO1 EPN2 ERF ERVK3-1 EXD3 FAM162A FAM216A FAT3 G3BP2 GJA1 GNAS GNG4 GNL3 GNS GPM6A GPX4 GTF2H5 GTF3A HAUS2 HAUS5 HCFC1 HCFC1R1 HES1 HLCS HM13 HMGB3 HMGN1 HTRA1 ID1 ID2 IFI44 IFI6 IFIT1 IFIT3 IFITM2 IGFBP5 INIP IP6K2 ISG15 ISOC2 ISYNA1 ITSN1 JKAMP KCNE5 KDELR2 KIAA0586 KIF14 LHX2 LIPG LLGL1 LMO3 LOC112694756 LRATD1 LSM10 LSM4 LSS LYPD1 MCM6 MCM7 MGST3 MICOS10 MLC1 MLH1 MRM2 MRPL3 MRPL39 MRPS6 MT-CO3 MT-ND3 MT-ND4 MT1F MTA2 MTG1 MTSS1 MX1 NCKAP1 NDUFA6 NDUFAF3 NDUFAF4 NEK2 NES NLGN3 NME1 NOSIP NOVA1 NR2F2 NREP NSDHL NTRK2 OAS3 OBSL1 OIP5 PAK3 PAQR8 PARP9 PARPBP PGAP2 PGD PHACTR4 PHF10 PHF20 PHIP PILRB POLR2E PPHLN1 PPIB PPP1R12B PPP2R2B PPP2R5C PRMT2 PRNP PRPF19 PRPF40A PSMB8 PSMB9 PTGR1 PTN PXYLP1 PYGL RAB3GAP1 RABIF RAD23B RAD51 RFC2 RNPS1 RPA2 RPL10 RPL22 RPL29 RPL30 RPL6 RPL7L1 RPS21 RPS25 RPSA RSRP1 RTN3 S100A10 S100B SAMM50 SAT1 SCAF11 SDCCAG8 SDHB SEC23IP SHC3 SMC4 SMS SNAP25 SNX13 SNX14 SOD1 SORD SPATA6 SPON1 SRRM1 SSBP2 STAT2 STMN2 STMP1 SUMF1 SUMO3 SUN2 TAF12 TAF6 TCEAL5 TFPT TIMM17A TIMP3 TKT TMEM216 TMEM255A TMEM35A TMEM60 TMSB15A TRIAP1 TRIM13 TRIM28 TTC3 TUBA1B TWF1 UBA52 UPK3BL2 UQCRC1 UQCRFS1 UQCRQ USP16 UTRN VAMP3 VEGFA WASHC1 WDR33 WDR76 ZBED11 ZBED6 ZCCHC17 ZFAND6 ZIC1 ZNFX1
Column: media-1.xlsx-TableS4_DEGs_in_RG_per_clonal-Differentially_expressed_genes_between_TS21_and_CTRL_in_fate_biased_RG_identified_using_the_DEseq2_workflow

Paper: PMC12621896
